Paper: PMC11025945
Gene lists read by software from the paper's tables and supplementary files (Rummagene). Names were converted to human gene symbols, whatever the organism studied; row order is not kept.

Column: pone.0300350.s001.csv--Gene
Genes (99): LAMA2, CAVIN1, KCNH2, RMND5A, WFS1, NEUROG3, KCNJ11, C12orf43, LEPR, IGF2, ZMPSTE24, MAGEL2, MECP2, CAV1, TRMT10A, GNG3, FOXP3, PAX2, KCNQ1, HNF1A, ASB14, INS, IER3IP1, GRIN2B, AGPS, ALMS1, UTRN, KLF11, GPR161, PURA, PPP1R3A, HNF4A, GLUD1, MC4R, EDEM2, APPL1, LPL, KMT2E, FOXP1, BSCL2, SLC2A2, PAX4, SHLD2, RET, STX11, SLC19A2, MBL2, NLRP3, ITGB3, HADH, ZFP57, HNF1B, SHANK3, STAT3, CSMD1, NEUROD1, PAX6, SIM1, PRKAG2, LZTR1, RFX6, PDIA6, LMNA, AKT2, PHACTR2, PPP1R15B, EIF2AK3, ZC2HC1B, PLIN1, PTF1A, PDX1, FBN1, KCNQ2, LTV1, GLIS3, TH, TRIP11, EFL1, SCN1A, BLK, CIDEC, MLKL, SF3B5, LEP, GCK, HBB, PPARG, PARK7, INSR, CEL, GATA4, PLAGL1, AGPAT2, CD8B, ABCC8, CD8A, PCBD1, GATA6, NKX6-1

Column: pone.0300350.s002.csv--Gene
Genes (73): GATA4, HNF1B, INS, GLIS3, KCNQ1, LMNA, AKT2, EDEM2, LZTR1, LAMA2, INSR, PURA, AGPAT2, PARK7, MBL2, KCNJ11, LEP, CEL, RFX6, PAX4, KLF11, GCK, WFS1, ABCC8, LEPR, PAX6, PTF1A, FOXP1, APPL1, EIF2AK3, MLKL, GPR161, MAGEL2, SIM1, NEUROD1, MC4R, HNF1A, NLRP3, HBB, EFL1, GLUD1, PPP1R3A, CAVIN1, KCNH2, PLIN1, FBN1, IER3IP1, RET, PRKAG2, GATA6, ZFP57, ALMS1, PDX1, SHLD2, GRIN2B, PPARG, SCN1A, HADH, SHANK3, KCNQ2, KMT2E, SLC2A2, CAV1, BLK, HNF4A, TRIP11, BSCL2, FOXP3, SLC19A2, MECP2, C12orf43, PAX2, ITGB3

Column: pone.0300350.s003.csv--Gene
Genes (16): ZFP57, APPL1, C12orf43, CEL, ABCC8, HNF4A, NEUROD1, BLK, KCNJ11, HNF1A, ASB14, EIF2AK3, HNF1B, INS, GCK, AKT2

Column: pone.0300350.s006.csv--Gene
Genes (13): APPL1, PAX4, GCK, KLF11, PDX1, BLK, HNF1A, KCNJ11, INS, HNF1B, NEUROD1, ABCC8, HNF4A

Column: pone.0300350.s007.csv--Gene
Genes (18): PDX1, KCNJ11, HNF4A, BLK, ABCC8, FOXP3, SLC19A2, HNF1A, NEUROD1, HADH, INS, PAX4, LMNA, HNF1B, INSR, GCK, WFS1, C12orf43

Column: pone.0300350.s010.pdf-0-gene_name
Genes (11): ZFP57, HNF1B, INS, HNF1A, HNF4A, EIF2AK3, PDX1, ABCC8, KCNJ11, GCK, INS-IGF2

Column: pone.0300350.s010.pdf-0-common
Genes (7): HNF1A, HNF1B, INS, KCNJ11, PDX1, GCK, HNF4A
